Paper: PMC11353338
Gene lists read by software from the paper's tables and supplementary files (Rummagene). Names were converted to human gene symbols, whatever the organism studied; row order is not kept.

Column: genes-15-01065.nxml-Table_1-Gene_Name
Genes (5): CENPK, DDX43, GNGT1, MT1E, SLCO2A1

Column: genes-15-01065.nxml-Table_2-Gene_Name
Genes (52): AASS, ADAMTS2, AMIGO2, APC2, AQP3, ATP10A, B3GALNT1, CABLES1, CCR7, CD72, COL4A4, CRIP3, CRISP2, DLGAP3, EHD3, G0S2, GCH1, GNAZ, GPR84, IL21R, ITGB5, JAM3, KANK1, KCNMB4, KLF10, LAYN, LEF1, MLXIPL, MYBPC2, MYL9, MYO18B, NIM1K, P2RY2, PROK2, PSD3, PSEN2, RGS10, SCML4, SLAMF1, SLC23A1, SLC28A3, SOCS3, SPOCK2, STAB1, TEX14, TFDP2, TNFAIP6, TOX, TSPAN5, TXK, VASH1, XKRX

Column: genes-15-01065.nxml-Table_3-Gene_Name
Genes (14): ANKRD55, APOA1, CDSN, ELF5, GDPD2, ITGA8, KRT76, MFAP5, MMP13, PI16, PLA2G4F, SOSTDC1, SVEP1, WNT5B

Column: genes-15-01065.nxml-Table_5-Gene_Name
Genes (15): ANKRD55, APOA1, CDSN, ELF5, GDPD2, ITGA8, KRT76, MFAP5, MMP13, PI16, PLA2G4F, RPTN, SOSTDC1, SVEP1, WNT5B
